Paper: PMC8493809
Source: Rummagene, which extracts columns of genes from supplementary tables. Genes are given as human symbols even where the study used another organism, and not in the table's order.

Column: NIHMS1734125-supplement-Source_Data_of_Figure_1.xlsx-c-ID
Genes (37): BDNF, BMP2, BMP4, BMP6, CD40LG, CSF1, CSF2, CXCL12, EGF, FGF2, HGF, IFNB1, IFNG, IGF1, IL10, IL13, IL15, IL17A, IL1A, IL1B, IL2, IL21, IL22, IL3, IL4, IL6, INS, NRG1, PDGFB, TGFA, TGFB1, TGFB3, TNF, TNFSF10, TNFSF12, VEGFA, WNT3A

Column: NIHMS1734125-supplement-Source_Data_of_Extended_Data_Figure_6.xlsx-b-Unnamed_0; NIHMS1734125-supplement-Supp_Tables_3___5_8_17.xlsx-Supplementary_Table_5-Unnamed_0; NIHMS1734125-supplement-Source_Data_of_Figure_3.xlsx-c_node_degree-ID
Genes (37): BDNF, BMP2, BMP4, BMP6, CD40LG, CSF1, CSF2, CSF3, CXCL12, EGF, FGF2, GDF11, HGF, IFNG, IL10, IL13, IL15, IL17A, IL1A, IL1B, IL2, IL21, IL22, IL27, IL3, IL4, IL6, LIF, LTA, OSM, TGFB1, TGFB3, TNF, TNFSF10, TNFSF12, VEGFA, WNT3A

Column: NIHMS1734125-supplement-Source_Data_of_Extended_Data_Figure_8.xlsx-Classical_Monocytes-Unnamed_0
Genes (10): BMP4, BMP6, CSF3, IFNG, IL10, IL1A, IL27, IL3, LIF, TNFSF10

Column: NIHMS1734125-supplement-Source_Data_of_Extended_Data_Figure_8.xlsx-Non-classical_Monocytes-Unnamed_0
Genes (15): BMP4, CD40LG, CSF1, CXCL12, EGF, IL10, IL15, IL1B, IL3, IL6, LTA, TGFB1, TNFSF10, TNFSF12, WNT3A

Column: NIHMS1734125-supplement-Source_Data_of_Extended_Data_Figure_8.xlsx-mDCs-Unnamed_0
Genes (6): EGF, IL27, IL3, OSM, TNFSF10, WNT3A

Column: NIHMS1734125-supplement-Source_Data_of_Extended_Data_Figure_8.xlsx-CD8_T-Unnamed_0
Genes (17): BDNF, CD40LG, CSF1, CSF2, EGF, FGF2, GDF11, IFNG, IL15, IL17A, IL1A, IL2, IL21, IL22, OSM, TGFB3, TNF

Column: NIHMS1734125-supplement-Source_Data_of_Extended_Data_Figure_8.xlsx-NK-Unnamed_0
Genes (10): BDNF, EGF, FGF2, IFNG, IL2, IL22, IL27, IL3, TGFB3, TNFSF10

Column: NIHMS1734125-supplement-Source_Data_of_Extended_Data_Figure_8.xlsx-B-Unnamed_0
Genes (10): BDNF, BMP4, EGF, FGF2, IL2, IL21, IL22, IL27, OSM, TGFB3

Column: NIHMS1734125-supplement-Source_Data_of_Extended_Data_Figure_8.xlsx-CD4_T-Unnamed_0
Genes (12): BDNF, BMP4, CSF3, EGF, IL2, IL22, IL27, IL3, IL4, TGFB1, TGFB3, TNFSF12

Column: NIHMS1734125-supplement-Source_Data_of_Figure_2.xlsx-a-Target
Genes (9): CCL2, CXCL1, CXCL10, CXCL11, CXCL8, CXCL9, CXCR4, IFNG, IL1B

Column: NIHMS1734125-supplement-Source_Data_of_Figure_2.xlsx-b-Unnamed_0
Genes (30): ANGPTL1, ANGPTL7, BMP2, CCL2, CCL20, CCL23, CCL26, CCL5, CCL8, CXCL1, CXCL10, CXCL11, CXCL2, CXCL5, CXCL6, CXCL8, CXCL9, FGF17, GDF5, GDF6, IFNG, IL1A, IL1B, IL32, IL36G, IL6, LEFTY2, LIF, LTA, NODAL

Column: NIHMS1734125-supplement-Source_Data_of_Figure_4.xlsx-c-IFN1; NIHMS1734125-supplement-Supp_Tables_3___5_8_17.xlsx-Supplementary_Table_3-Target
Genes (12): IFNG, IL13, IL17A, IL1A, IL1B, IL22, IL4, IL6, TGFB1, TGFB3, TNF, TNFSF12

Column: NIHMS1734125-supplement-Source_Data_of_Extended_Data_Figure_10.xlsx-a_Lavage_Macrophage_Node-ID
Genes (12): ADM, BMP6, CCL2, CCL7, CXCL8, DUSP6, IER3, IL10, IL1B, IL4, NINJ1, SMIM3

Column: NIHMS1734125-supplement-Source_Data_of_Extended_Data_Figure_10.xlsx-a_Lavage_Macrophage_Edge-IDB
Genes (8): ADM, CCL2, CCL7, CXCL8, DUSP6, IER3, NINJ1, SMIM3

Column: NIHMS1734125-supplement-Source_Data_of_Extended_Data_Figure_10.xlsx-a_Blood_Neutrophil_Node-ID
Genes (8): ADM, ANXA3, BMP6, CSF3, CXCL1, IL10, IL4, NAMPT

Column: NIHMS1734125-supplement-Source_Data_of_Figure_6.xlsx-f-Unnamed_0
Genes (5): BMP6, IL10, IL1B, IL4, LIF

Column: NIHMS1734125-supplement-Source_Data_of_Figure_3.xlsx-c_edge_weight-IDA
Genes (26): BMP4, BMP6, CD40LG, CSF1, CSF3, EGF, GDF11, HGF, IFNG, IL10, IL13, IL15, IL1B, IL2, IL21, IL27, IL3, IL4, LIF, LTA, OSM, TGFB1, TGFB3, TNF, TNFSF12, WNT3A

Column: NIHMS1734125-supplement-Source_Data_of_Figure_3.xlsx-c_edge_weight-IDB
Genes (34): BMP2, BMP4, BMP6, CD40LG, CSF1, CSF2, CSF3, CXCL12, EGF, FGF2, GDF11, HGF, IFNG, IL10, IL13, IL15, IL17A, IL1A, IL1B, IL2, IL21, IL27, IL3, IL4, IL6, LIF, OSM, TGFB1, TGFB3, TNF, TNFSF10, TNFSF12, VEGFA, WNT3A

Column: NIHMS1734125-supplement-Source_Data_of_Figure_3.xlsx-d-Unnamed_0
Genes (16): CD40LG, CSF2, CSF3, EGF, FGF2, HGF, IFNG, IL15, IL17A, IL1A, IL1B, IL2, IL27, TNF, TNFSF10, VEGFA
